Paper: PMC3631350
Gene lists read by software from the paper's tables and supplementary files (Rummagene). Names were converted to human gene symbols, whatever the organism studied; row order is not kept.

Column: v1.xml-Table_2-ALDH_isozyme
Genes (19): ALDH1L2, ALDH1A1, ALDH9A1, ALDH6A1, ALDH5A1, ALDH1L1, ALDH2, ALDH3A1, ALDH1A2, ALDH3B2, ALDH3A2, ALDH1A3, ALDH18A1, ALDH7A1, ALDH8A1, ALDH16A1, ALDH3B1, ALDH1B1, ALDH4A1
